Paper: PMC10613305
Source: Rummagene, which extracts columns of genes from supplementary tables. Genes are given as human symbols even where the study used another organism, and not in the table's order.

Column: 41598_2023_Article_44853.nxml--Name
Caption: and the 2−△△Ct method was used to calculate. The primer sequences are shown in Table**1**  Primer sequences for RT-PCRCD2RCD8ANKG7OAS2IFI44GAPDH
Genes (6): CD8A, CD2, NKG7, GAPDH, IFI44, OAS2

Column: 41598_2023_44853_MOESM2_ESM.docx-0-Gene
Caption: through the STRING database. As shown in Fig. 4a, we obtained a total of 4**2**  Supplementary Table 2
Genes (13): PRF1, OAS2, IFIT3, CD8A, LCK, NKG7, GZMH, IFI44, CD3G, CD3D, IL2RB, GNLY, CD2

Column: 41598_2023_44853_MOESM1_ESM.docx-0-MCC; 41598_2023_44853_MOESM1_ESM.docx-0-MNC; 41598_2023_44853_MOESM1_ESM.docx-0-Degree
Caption: a total of 42 nodes and 72 edges with PPI enrichment p values < **1**  Supplementary Table 1
Genes (20): IFIT3, CXCL9, EOMES, TRIM22, CD48, CD8A, IL2RB, GZMH, CD3G, OAS2, NKG7, PRF1, IFIT2, IFI44, CXCL11, LCK, GNLY, ISG15, CD2, CD3D

Column: 41598_2023_44853_MOESM1_ESM.docx-0-DMNC
Caption: a total of 42 nodes and 72 edges with PPI enrichment p values < **1**  Supplementary Table 1
Genes (20): CD8A, LCK, TRIM22, IFIT3, CD48, CXCL11, CD2, EOMES, CXCR6, ISG15, GNLY, IL2RB, IFIT2, IFI44, GZMH, CD3D, OAS2, NKG7, CD3G, PRF1

Column: 41598_2023_44853_MOESM1_ESM.docx-0-EPC
Caption: a total of 42 nodes and 72 edges with PPI enrichment p values < **1**  Supplementary Table 1
Genes (20): CXCR6, CD8A, IL2RB, CD48, CD2, NKG7, CXCL9, EOMES, PRF1, IFIT3, SH2D1A, CD3D, CXCL11, ITGAL, OAS2, GZMH, IFI44, CD3G, LCK, GNLY
